Paper: PMC10694177
Source: Rummagene, which extracts columns of genes from supplementary tables. Genes are given as human symbols even where the study used another organism, and not in the table's order.

Column: mmc8.xlsx-Sheet1-CEACAM5
Caption: Multimedia component 8
Genes (34): E2F1 TLE5 CRYBA1 SNAI2 AKT1 ANKRD13C NOTCH1 PTRH2 CAV1 PIK3R3 TFDP1 BMF PTK2 ITGA5 CHEK2 MCL1 STK11 IKBKG PIK3CA ZNF304 MTOR NTRK2 DAPK2 SIK1 SRC CEACAM6 MYBBP1A PDK4 TSC2 ITGB1 BCL2 MAP3K7 BRMS1 TLE1

Column: mmc7.csv--Gene_Symbol
Caption: Multimedia component 7
Genes (739): STRN4 MET PRP4K SIK1 MMP3 NUMBL MRTFA INS THY1 SLPI UBR4 CASP14 BCL2L11 SLC39A6 SIRT3 UCHL1 LMO3 UBAP2 NOTCH4 RELA NUDT1 LGALS8 PRKACA TGM1 MAPK14 EGFL7 MAPK11 CLDN6 RIPK1 GLI2 ETS1 USP9X XAF1 DUSP4 ACP1 NAT1 SP1 ITGA4 KEAP1 CCN2 CDKN1A MGAT5 NFE2L2 HOXA10 BLTP2 NOS2 HIP1R PDK4 DFFA CDK2 SCD MMP2 MAP3K7 MMP8 SRSF3 LRP1 SPOP SFRP1 DOC2B IL1B WWTR1 DOK2 ERBB2 PLG IKBKE SKP2 BRAF CEACAM6 MCAM JAG1 CRABP2 KRT15 SFN PRDX4 EPHB6 FOSL1 RARA RBL2 IL1RAP MAP2K2 TFF3 HSP90B1 ITGB1 CASP10 SIX1 CSF1 EPHA2 SESN2 HMCN1 CD63 FBLIM1 ITGB5 ZEB2 AR PDCD4 SESN3 S100A4 CBL CDKN3 E2F1 MST1 CTTN TGFB2 VTN KRT17 DAPK2 CASP9 VPS37A MIA CALR ZNF304 CPEB2 MMP7 CSNK2A1 TNFSF10 SMAD7 MAP3K14 KITLG FN1 LAMA3 PRKD1 MYBBP1A SNX1 NGF PTPN1 HK2 HAVCR2 CD36 CTNNBIP1 TCF7L2 NRAS GRHL2 TP53I11 PDGFB PIK3CB THBS1 SRPX2 MNX1 XDH BMI1 GKN1 LAMA1 TSG101 CCL5 VSNL1 MYC ARHGEF7 IL17A ETV4 RHOD PPP2R2D SLC2A2 PPP1R13B ACTB WNT5A DUSP19 EZR ATOH8 INSR GDF2 LIF ATP6V1H PIK3R1 RPS6KB1 MCL1 NFKB2 SDC4 PPARG MAP1LC3A CASP8 EPO CCN1 BRCA1 TIAM1 KLF12 UBE2C EDNRB CLPTM1L YAP1 LTB4R2 SBSN TNFRSF12A SCRIB SETD2 ARHGDIA LEF1 KDM3A WIPF1 CDK11B F3 MDM2 ROCK2 TNC HSPB1 MID1 ADAMTSL1 TF SMARCE1 TRIM16 STAT3 SPTA1 CCR7 PAK4 ITGAV CRYAB IFI27 PRKCI DGAT2 CDH1 DOCK1 GSTP1 HTRA2 CXCR4 BAG4 RAB5A NR4A3 MAP3K1 CLDN1 CCDC80 PPM1F BCL2L15 NR4A1 CTNNB1 LPAR1 MAOA STAT1 RALGDS MAP2K3 LAMC2 MAP2K4 BUB3 OAS2 FOXA1 MAPK1 SPIB ABHD4 CDK11A PAK2 OLFM3 AFAP1L1 JUP SLC2A1 JUN TNFRSF10B BMF FASN DIABLO RAC1 SIK2 TFDP1 ITPRIP CTNND1 CEACAM4 TLR3 TRIM28 ITGB1BP1 PDCD6IP KRT18 NKX2-1 KIF18A ME1 NDN LATS1 ADAM12 S1PR1 ANGPTL2 NCOA3 NDRG1 NTF3 SIRT6 AGK KIF14 CASP7 PTPN12 S100A9 VASH1 CYP3A4 BAK1 DAPK1 HRC PIK3CA NOTCH1 CDKN1B BST2 TRIP12 FGF2 TJP1 CSPG4 ANXA2 CDX2 HRAS FGF1 SRC PAK1 CAT CFLAR CAMTA1 ATP2A3 EEF1A2 NOS3 SS18 IL3 MAPK3 PPP2R1A PRKCA APOBEC3G PLA2G1B CRIPTO MAP2K1 ARHGEF28 FGFR1 RAB27A TWIST1 PTK2B GLUD1 DAP3 SNAI1 CARD10 PIK3C2B NTRK3 MTOR NOTCH3 SMAD1 ATP6V1F CTBP1 PON2 GLO1 PCMT1 PITPNC1 FADD ITGA3 AKT1 LAMB3 RHOC TRIM50 FER MSLN IGFBP3 BMP2 TLN2 DLK1 LTA MAPK10 TUBB3 RPS6KA3 CDH2 IFNG ADIPOQ CDC42 NTRK1 TPM1 CXADR MYH9 CEACAM1 AKT2 DLG1 ESR2 ZBTB7A BAG1 FAS LAMA5 PLAT BNIP3 SESN1 PRKAA2 IGF2BP3 PTPN3 MTA1 HOXA9 PHLDA2 ACTN4 EFHD2 FOXP1 GLI1 MYO5A COL13A1 TP73 SIRPA ACTG1 CPT1A S100A7 CCDC178 CXCR1 CEMIP DNMT1 LAMC1 HMGA1 SH3GLB1 TRIM31 CXCL14 ZG16B CLPTM1 SOX9 COPS5 CMA1 RHOB CHI3L1 PRPF8 IL6 CXCL8 NMU IGFBP5 FOXO3 MEGF11 TRIM62 TLN1 PIK3R3 GRSF1 PTPN11 CYCS SLCO1B3 KLF4 HGF PIK3CG BIN1 MOB2 MCF2 HTRA1 CDH3 MUC4 TGFB1 ENDOG MUC1 CCT5 CEACAM5 IL4 CSK ID2 ITGA8 BRCA2 ISM1 ID4 RB1 EEF1A1 VTCN1 ITGA5 GATA6 IL2 CHEK2 EGF FASLG NFKB1 STK38 MAP3K8 ATF2 AKT3 KRAS PLAUR IL11 TLE5 CDH5 RAF1 FRZB EIF4EBP1 CAV1 SORT1 CSF1R BRD4 YWHAZ RAB25 OCLN IRS1 CEACAM8 UBE2S PDK1 PRG2 NKX3-1 SNCG IGF2 EEF2K SERPINB1 EP300 IGBP1 MST1R S100A11 TRAF2 LAMB1 FBLN7 TP63 TSC2 BCAR1 CD24 SHC1 HIF1A CD274 SEMA7A WNT2 HMOX1 BST1 BRMS1 LATS2 BMP7 PPP2CA SKI ITGA6 NRP1 MMP9 SMARCB1 YWHAE RAD9A CBS BIRC2 EI24 PTPA SERPINE1 MAD2L1 LGALS1 TNFRSF1A CXCL1 XRCC5 EDAR LTF ALDH1A1 ZNF32 BCL2 GRB2 PRKCQ S100A10 SPP1 IGF1 NR4A2 IRX1 MTDH AFP CASP2 PARP1 SATB1 PTEN BAX IRF6 CLIC4 PLAU BTRC QSOX1 PML LYPD1 STX2 CEBPB NGFR GNE BUB1 ITGB4 BMPR2 PRDX1 CSF2 BMP6 BIRC5 ICAM1 ELANE KHDRBS3 ONECUT1 SMAD4 GALNT4 EIF2AK3 COL4A2 HTRA3 PRDM1 PAK3 KL EHMT2 ITGB2 CDC25C MERTK SIRT1 SERPINA1 PTHLH EGFR BCL2L2 NTF4 CENPF PRNP SPINK1 PTK6 GSK3B ROCK1 BID ITGA2 PPP2R2A NTRK2 EDA2R ELK1 SPHK1 MAVS TGFBR2 KLF5 EDNRA MPO ANGPTL4 SDCBP CAST ANXA5 ABL1 RHOG VCL GSN PRKAA1 CDCP1 PECAM1 PLK1 TFAP2C FLNA CASP3 RET KDR PIP5K1C IQGAP1 BMP4 CLDN18 ELAVL1 IL1A FYN GRN NOX4 SNAI2 SKP1 TNF RAB27B RAC3 CCAR2 C5AR1 ZKSCAN3 VEGFA CHUK SRGN ANKRD13C PDGFRB TIMP1 CDKN2A IVL ARHGDIB COL17A1 LDHA PIN1 CRYBA1 SSX1 SMPD1 STK11 CCN6 NQO1 HSPA1A TP53 RBFOX2 PPP2R5A SGK1 NNT SYDE1 BDNF CTNNA1 SMAD3 KRT14 BIRC3 WWP1 ARVCF LCK LGALS3 MAPK8 HDAC6 CSF3 EDIL3 LPCAT1 ADCY10 TAGLN BCL2L1 SALL4 PAK6 FOXC2 RACGAP1 S100A8 ITGB3 PF4 F9 CDK1 ABHD2 RHOA WT1 BAD SOD2 CD44 CD99 ETV7 XIAP CXCL12 ATF4 IKZF3 NME1 PCNA CLU F10 CASP6 IL10 CEACAM3 TLE1 ILK CCND1 BCL10 TMEM43 TBX3 PBK RHOQ CD151 SERPINB5 BSG EZH2 PTK2 IFI6 ADGRG1 L1CAM IKBKG PYCARD PIK3R2 PTRH2 MMP13 ROR1 MMP11 TPP2 SNAI3 GZMB MDK VIM INHBB ERBB4 RANBP9 CAPNS1 USP11 BNIP3L RAP1A PTGS2 PDPK1 DYNLL2 RBP1 PHLDA1 KRT10 IGF1R ZEB1 TGFBR1 RACK1 PXN OGT SH2B3
